Paper: PMC7376803
Gene lists read by software from the paper's tables and supplementary files (Rummagene). Names were converted to human gene symbols, whatever the organism studied; row order is not kept.

Column: 10815_2020_1802_MOESM5_ESM.txt--Feature_ID
Caption: clustered and normalized via average linkage, Euclidean point distance metric as defaults (Sup. Table **4**)  (TXT 5 kb)
Genes (44): ACE2, AHNAK, ALDOA, ATP1A1, B2M, C2CD2, CD24, CHGB, COL4A1, COL6A3, CSDC2, CYB5R3, DCBLD2, DDIT4, DHCR24, DLK1, DUOX2, EZR, GJA1, HSD3B2, IGFBP5, IL1R1, IL6ST, INSIG1, MT-ATP6, MT-CO3, MT-CYB, MT-ND2, MT-ND4, NPTX2, OLFML2B, PCSK6, PFKP, PRKAR2B, PTHLH, RHOBTB3, S100A10, SERPINE1, SLC6A6, SMARCA1, THBS1, TIMP1, TNC, TPT1
